Source: Rummagene, which extracts columns of genes from supplementary tables. Genes are given as human symbols even where the study used another organism, and not in the table's order.

Genes (6): CSNK1A1 AXIN1 GSK3B AXIN2 APC CTNNB1
Column: 43018_2025_1093_MOESM7_ESM.xlsx-Fig_2a-Figure_2a_Analysis_of_mutations_interfering_with_β-catenin_degradation

Genes (869): OGDH UBAP2L GDI2 AKAP9 TUBA1B SEPTIN9 FUS RPS29 CAD AQR CLASP2 RPL15 KIF21B GATAD2B AARS1 PKP2 KRT18 DYNC1H1 SERPINF2 COXFA4 EIF3F IMPDH2 DIAPH1 PFAS CIT ADNP MDN1 LPCAT1 EIF3D XRCC6 H3C1 GSK3B AGBL2 TAF15 PLEC RCC2 INF2 FXR2 SDHA PFKP EIF3C ZC3HAV1 SRSF1 PPP1R18 RPL7 NUP93 NBN CGN PHLDB2 HADHA ZBTB39 RNPS1 NUMA1 TLN1 AFDN TUBA4A PGAM5 GCN1 APOA1 YBX1 ALB LRCH4 NOC2L KRT4 TUBB4B TOP2A CORO1C SPTBN1 RPL34 SPAG5 SF3B1 NCBP1 SHROOM3 ATP5MK DBN1 CPSF2 SFPQ FARSA HK2 H4C1 KHDRBS1 CKB AXIN1 ACTG1 ATAD3B RPS15 RPS15A PSPC1 PRRC2C MAP7D3 GNB1 EEF1A1 MAP4 RBM25 MYH7 LIMCH1 EIF2S1 MAGEA10 RPL13 PARP1 EEF2 RPL32 MYO18B PKP4 TPR NUCLEOLIN IFI16 SMC2 TARS1 UPF1 CDC42BPB SRP14 THOC2 DOCK9 MYO5A ZFP36L1 RPN2 DDX5 RPL22 CTNNA1 TUBA3C CCT6A ARL6IP4 FAM120A SLC2A1 RPS7 OLA1 CSE1L SPTAN1 MYO1B RPL21 CCDC154 DDX46 DOCK6 GRWD1 MSI2 MYH14 MATR3 TOP1 PSMA2 DDX50 PTBP1 HUWE1 GRSF1 EIF3A CEP170 BCL11A RPS8 SH3BP4 HSPA1A DDX3X RAD50 TDRD3 RB1 DOCK8 MEIKIN SRSF10 KIZ CCAR2 RPS3 RPL3 PKP3 RPS27 BLM ACTR3C MAP1B MYH10 ADD1 ZC3H11A RPS6 SVIL APP CDK13 LDHA CRIP2 NSUN2 HIGD1A RRP12 MYO1E PPP1R12A DDX17 KRT13 FSCN1 CALML5 DPM1 GPI TGM3 HNRNPA3 ALYREF SFXN1 RPS16 RBM4 ACTB USP10 HSPB1 H1-5 IARS1 ITPR2 EML4 RPS13 VCP GRIN2D H1-2 HLTF LDHB DSC1 DNAJA2 RPL23A HBG2 PPP1R12C TAB2 SMARCA2 TOP2B NUDT21 UACA FMR1 DICER1 DHX15 RBM14 DDX24 ZFR POLDIP3 HMBOX1 RAD21 LARS1 SATB2 PSMD2 DARS1 MMP24OS APOBEC3G MDC1 RACK1 SMTN PA2G4 ACTN1 DHCR24 CFAP45 RPL24 MTHFD1 RPL36A SLK HSPA1L ACACA AHSA1 RPSA ABCD3 PAFAH1B1 PGK1 KPNA2 DDX21 DCD SMG6 RBBP4 RPS9 PCBP2 PHB1 SLC25A4 SRGAP2 TBC1D4 SLC25A6 GTF3C4 PPP1CA DHX36 YBX3 BTK HSPA9 RFC1 PMPCA APOB ERICH3 MYO5C NFIB GTF2I RTCB CSNK1A1L LIG3 FLNB LEF1 HECTD1 WRN GEMIN5 DOCK7 GC KRT83 NOP58 IPO4 HSPA5 LAMB3 HSPA4 ATIC SCAF4 UBA2 KPNA1 NPM1 CCT7 ARHGAP45 HSPD1 ATAD3A EDC4 COPA SF3B3 H2AZ1 H2AC18 LARP1 SYT4 RPA1 BOP1 SRRM2 PHGDH GIN1 AXIN2 APC DNAJC13 MCM4 HRNR SCCPDH CAPRIN1 VPS13C NDUFA9 PPFIBP1 ANXA2 RAC1 RPL36 MKI67 SRSF3 RPL18 LRRC59 MTA2 HNRNPUL1 TUBB VARS1 SGPL1 PML RPL39 TBL2 ALDH18A1 CANX PABPC4 TPI1 TFEB AIFM1 SLC1A5 KRT8 DPYSL3 ANKHD1 CLK3 AGK HDLBP SERPINC1 UQCRC2 HACD3 SSBP1 KRT16 RPA2 IQGAP2 RPL35A KAT2B MCM5 UBASH3B MYO19 RPL28 ATP1A1 HDGFL2 IDH2 CCT5 FASN PRRC2A JUP KRT17 EPRS1 ABLIM1 PSMC4 NUP160 TSLIG3A TP53BP1 TRA2B EIF2S3 DLG1 RBMX SON RPL35 ATP5F1A USP7 EVL RPL27 AGO2 PHB2 FLG NCKAP1L U2AF2 PIAS1 PRSS3 CWC22 PPIA DNAJA1 ACTC1 NAV1 CCT4 FAU NEK11 ASS1 PARD3 RPL12 HNRNPC PRKDC SYNE1 RPL13A RPS3A ACLY LRCH3 GTF2F1 RIF1 LRPPRC MCM7 MCM3 MYCN PURA RUNX3 NTPCR MSN ASCC3 AP2B1 AHCY SYNCRIP SUN2 ELAVL2 IPO7 KIF4A HADH EWSR1 KPRP TARDBP IQGAP1 SCRIB LCP1 UNC45A SIPA1L3 MAP2 CARMIL2 NOP2 HNRNPH3 SRSF6 MCM6 PYHIN1 MRE11 MYCBP2 DST NF1 UBR4 IL16 CTNNB1 ACAT1 WDHD1 KRT19 LRRFIP1 SAFB IPO9 MDH1 ILF3 PAICS RUNX1 EIF3B TTN MYH9 BEND3 MOGS NCAPD3 NFATC2 USP9X RPS23 PGD C3 MYO1D MOV10 DNAJA3 KRT3 MYO1G KIF5B DHX30 LMO7 RPL31 PRKRA RPL11 PDS5A SART3 DOCK2 RPL37A ZFHX3 XRCC1 TRPS1 EIF4G1 DCTN1 INPP5D RPL27A RPS2 TFCP2 HNRNPD HNRNPR HMMR HDAC2 AFP CDK1 RPS5 SPECC1 AFF4 EHHADH PFN1 PCMT1 TMOD3 LCK U2SURP SUB1 SMARCC1 PPP1CB SMC3 RPS4X ACTBL2 RPS20 AP2A1 HEATR1 GMPS CTNNA2 NAT10 LSP1 MCM2 EIF5B LBR MYO5B SNRPD3 KRT5 ARHGAP32 PRPS1 DHX9 ARHGEF2 CCT2 ISG15 RPS17 RPL14 HNRNPL RPL23 TCP1 STK10 DNMT1 RPS27A GAPDH SRCAP FHL1 ARHGAP21 THRAP3 RTRAF ENO1 RPS18 PYGL KRT78 LMNB2 RPL30 EIF4A1 KPNB1 SF1 SLC25A13 SLC25A5 EFTUD2 SEC23A OXCT1 CHD4 NUP214 MYBBP1A GIPC1 TKT GIMAP1 PABPC1 SSB S100A3 SUPT16H SIPA1 RPL10 ADD3 MYL6 LUC7L2 TOP3B POLR2A RALY SRSF2 TIMM50 RBBP6 RAI14 TRIM25 H2BC11 KPNA4 SRP72 MELK IKZF3 SMC4 MAGOH PSMC5 FXR1 AKAP1 CORO1A ADAR WDR11 RUVBL1 RPL10A RACGAP1 RRBP1 PDLIM7 TUBB6 RPL7A DNAH10 HSD17B10 BCL11B SLC25A3 MYO1F ILF2 ZNF516 SPECC1L MYO9B BUB3 ABCF1 DAAM1 LUZP1 CKMT1A PURB MARK2 RBM15 RPL9 NOP56 KRT80 PSIP1 CUX1 TJP2 EVPL G3BP1 N4BP3 CPSF6 H3-3A CAPZB UBA1 IKZF2 PCBP1 HNRNPK SAMHD1 HSP90AA1 VPREB1 IFRD1 LOC102724594 PPP2R2A HERC2 RASAL3 PRPF8 RFC3 KRT6A FDXR FLG2 DDX1 EMD PLEKHG3 GEMIN4 EEF1G MYO10 LRRC47 RPL6 RPL29 SEPTIN7 CLTC SACK1D UBTF SRPK2 MRTO4 RBBP7 VRK3 ARGLU1 H2BC5 TUFM RPL26 UTP18 SNRNP200 PFKL CDH2 GFPT1 COPG1 SERBP1 SMCHD1 MYO1C XPO1 JPH4 ASPH HNRNPA1 DDX54 RPN1 SERPINA3 VAV1 ATXN2L HPX NONO CTNND2 DDX6 EFR3A KTN1 MYO18A LARP4 RPS19 KRT23 SPATS2L ACTN4 P4HB PKP1 G3BP2 TOP3A F5 BAZ1A SLC25A11 CAPZA1 NCAPD2 THOC5 H3C15 DSG1 SYCP2L LEMD2 CDC5L ERC1 CCDC33 RMI1 HSPA8 XRCC5 YLPM1 PSMC2 PI4KA TRIM56 FRRS1L BANF1 MPRIP ANK3 DHX57 TPM4 NUFIP2 MIDEAS DDX47 EIF3G CMAS YTHDF2 ZEB2 PNN RPS26 PRDX1 RPL8 SRBD1 HNRNPH1 AKAP13 SHC1 RPS14 SBSN CCDC30 HNRNPA2B1 ALDOA PKM AKAP8 TMPO PRSS1 LIMA1 RPA3 RPL38 HNRNPF GIGYF2 XRN2 SND1 HBA1 EIF4A3 RPL19 H2AX KRT14 TRIM28 CBFB AGT CAND1 RPS11 ELAVL1 TUBG1 KRT6B SSRP1 RPS24 CYFIP2 APOA2 CALR RPLP0 SEC16A SERPINH1 STAU1 MYBL2 EIF5A PRRC2B KRT77 INCENP KRTAP3-2 FLNA MACF1 KIF5A TMCO1 TMEM187 SEC61B PRPF19 BCLAF1 TRIP12 ZC3H4 RPS10 NAP1L1 MACROH2A1 CPSF7 DNM2 ATP2A2 MYL12B PDIA3 FLII ACO2 HSPH1 ACIN1 PRPF40A TFRC CTNND1 SHMT2 LONP1 EIF2AK2 USP5 RAB11FIP1 SRSF7 POLRMT MYO6 NUP205 TRMT1 SUMO4 PCM1 UBP1 TUBA1A RPL4 HSP90B1 RAN EIF2S2 ATP5MF RNF213 OGT ATP2A1 HBB RUVBL2 CCDC124 H1-0 PPP6R1 TELO2 UGGT1 HMGA1 PRC1 VIM RANBP2 IKZF1 TCF7 LAD1 HNRNPA0 MAT2A EEF1A2 RPL17 GULP1 RBM27 CFL1 ATP5F1B LMNA CLASP1 EIF3L SNRPD1 RPL18A LMNB1 HNRNPM
Column: 43018_2025_1093_MOESM9_ESM.xlsx-Fig_4c-Unnamed_1; 43018_2025_1093_MOESM15_ESM.xlsx-Ext_6a-Unnamed_1

Paper: PMC12858398
